Paper: PMC6525321 (part 4 of 8)
Gene lists read by software from the paper's tables and supplementary files (Rummagene). Names were converted to human gene symbols, whatever the organism studied; row order is not kept.

Column: mmc5.xlsx-Gene_cluster-Unnamed_20
Caption: and three gene clusters harboring ubiquitously regulated genes among primary MoAs (Figure 5C and **Table S4**)  Table S4. Regulatory Gene Clusters across Primary MoAs, Related to Figure 5
Genes (17): CDK5, CELF1, CNTRL, DIPK2B, DNAJA1, EXOSC8, FAM20B, GLT8D1, ISG20L2, KCTD2, ME1, MMP1, MNT, NCBP1, SAT1, TRA2B, XPO4

Column: mmc5.xlsx-Gene_cluster-Unnamed_21
Caption: and three gene clusters harboring ubiquitously regulated genes among primary MoAs (Figure 5C and **Table S4**)  Table S4. Regulatory Gene Clusters across Primary MoAs, Related to Figure 5
Genes (17): CENPI, CHMP1B, COG4, ERCC6L, FAM149B1, FAM89B, FASTKD2, HLCS, JADE1, KLHL25, MED8, MMP13, MTMR11, NDC1, THUMPD2, UCHL5, ZNF136

Column: mmc5.xlsx-Gene_cluster-Unnamed_22
Caption: and three gene clusters harboring ubiquitously regulated genes among primary MoAs (Figure 5C and **Table S4**)  Table S4. Regulatory Gene Clusters across Primary MoAs, Related to Figure 5
Genes (16): CEP192, CLEC16A, COQ6, EXO1, FBXW4, FGD1, FPR3, KDM2A, LSG1, MMUT, MYO1E, NDUFAF1, PSAT1, TLK2, WDR77, ZNF273

Column: mmc5.xlsx-Gene_cluster-Unnamed_23
Caption: and three gene clusters harboring ubiquitously regulated genes among primary MoAs (Figure 5C and **Table S4**)  Table S4. Regulatory Gene Clusters across Primary MoAs, Related to Figure 5
Genes (15): CEP350, CNPY4, CRCP, EXOSC2, FKBP9, FXN, GDI1, LARP4, LRRC20, MAML1, MXI1, NDEL1, NUDT1, SLC6A9, TMEM242

Column: mmc5.xlsx-Gene_cluster-Unnamed_24
Caption: and three gene clusters harboring ubiquitously regulated genes among primary MoAs (Figure 5C and **Table S4**)  Table S4. Regulatory Gene Clusters across Primary MoAs, Related to Figure 5
Genes (15): CHSY1, COX7A2L, CSNK1A1, EXOSC9, FOXRED2, GCFC2, GLT8D2, LSM2, MAP3K4, MIOS, NFKBIL1, PHLDA2, PPAT, TBC1D15, USP47

Column: mmc5.xlsx-Gene_cluster-Unnamed_25
Caption: and three gene clusters harboring ubiquitously regulated genes among primary MoAs (Figure 5C and **Table S4**)  Table S4. Regulatory Gene Clusters across Primary MoAs, Related to Figure 5
Genes (15): CLCF1, CSRNP2, CUL9, FEN1, GFOD2, GM2A, GSAP, MAPK6, MIEF1, MTO1, NPDC1, PLAU, PPIF, TJAP1, ZFAND3

Column: mmc5.xlsx-Gene_cluster-Unnamed_26
Caption: and three gene clusters harboring ubiquitously regulated genes among primary MoAs (Figure 5C and **Table S4**)  Table S4. Regulatory Gene Clusters across Primary MoAs, Related to Figure 5
Genes (15): ADGRF5, CLP1, CYLD, CYP46A1, GABPB1, GNPTAB, GTPBP6, MGA, MRPL24, NPIPA1, PDCL, PLAUR, PSMD1, TSPYL2, ZFP36

Column: mmc5.xlsx-Gene_cluster-Unnamed_27
Caption: and three gene clusters harboring ubiquitously regulated genes among primary MoAs (Figure 5C and **Table S4**)  Table S4. Regulatory Gene Clusters across Primary MoAs, Related to Figure 5
Genes (15): CRK, CYP1A1, DGKA, GEMIN4, GPD1L, GTPBP8, GUK1, MIS12, NECTIN2, NIF3L1, PHF20, PLA2G6, RPIA, UBE2B, ZMYM5

Column: mmc5.xlsx-Gene_cluster-Unnamed_28
Caption: and three gene clusters harboring ubiquitously regulated genes among primary MoAs (Figure 5C and **Table S4**)  Table S4. Regulatory Gene Clusters across Primary MoAs, Related to Figure 5
Genes (14): DAAM1, DNAJC6, E2F6, GEMIN6, HCFC1, HDGF, HHLA1, MKRN2, NUDT6, POLD4, PRDM4, RELA, TIMM10, UFD1

Column: mmc5.xlsx-Gene_cluster-Unnamed_29
Caption: and three gene clusters harboring ubiquitously regulated genes among primary MoAs (Figure 5C and **Table S4**)  Table S4. Regulatory Gene Clusters across Primary MoAs, Related to Figure 5
Genes (14): DAZL, EFNA3, ELF2, GTSE1, HLA-B, HNRNPD, HYAL2, MPHOSPH10, NUP37, PSAP, PTRH2, RHOF, TIMM23, USP14

Column: mmc5.xlsx-Gene_cluster-Unnamed_30
Caption: and three gene clusters harboring ubiquitously regulated genes among primary MoAs (Figure 5C and **Table S4**)  Table S4. Regulatory Gene Clusters across Primary MoAs, Related to Figure 5
Genes (14): DDX10, ERF, ESYT1, HDAC2, HOXB1, IQSEC1, IRAK1, MRPL46, PAOX, QRICH1, RGL2, RNF19B, TIMM50, YARS1

Column: mmc5.xlsx-Gene_cluster-Unnamed_31
Caption: and three gene clusters harboring ubiquitously regulated genes among primary MoAs (Figure 5C and **Table S4**)  Table S4. Regulatory Gene Clusters across Primary MoAs, Related to Figure 5
Genes (14): DDX56, FADD, FADS3, HJURP, HSPB3, ITGB1BP1, JRK, MTPAP, PCYOX1L, RABIF, SDC4, SLC38A2, UBE2N, ZFAND5

Column: mmc5.xlsx-Gene_cluster-Unnamed_32
Caption: and three gene clusters harboring ubiquitously regulated genes among primary MoAs (Figure 5C and **Table S4**)  Table S4. Regulatory Gene Clusters across Primary MoAs, Related to Figure 5
Genes (13): DNAJB2, FAM117A, ICMT, IL25, KANK3, LENEP, NET1, RANBP6, SHLD2, SMURF1, SPG7, YKT6, ZNF394

Column: mmc5.xlsx-Gene_cluster-Unnamed_33
Caption: and three gene clusters harboring ubiquitously regulated genes among primary MoAs (Figure 5C and **Table S4**)  Table S4. Regulatory Gene Clusters across Primary MoAs, Related to Figure 5
Genes (13): ATOSB, BRD3OS, DNMBP, FBL, INA, JMJD6, LIG3, NOL11, PMS1, RNF113A, SPHK1, STAG2, ZSCAN5A

Column: mmc5.xlsx-Gene_cluster-Unnamed_34
Caption: and three gene clusters harboring ubiquitously regulated genes among primary MoAs (Figure 5C and **Table S4**)  Table S4. Regulatory Gene Clusters across Primary MoAs, Related to Figure 5
Genes (12): DUSP10, FBXO2, FEM1B, IRF9, KIF15, LPCAT4, MBD3, NOL8, OBI1, POP5, TGIF1, TICAM1

Column: mmc5.xlsx-Gene_cluster-Unnamed_35
Caption: and three gene clusters harboring ubiquitously regulated genes among primary MoAs (Figure 5C and **Table S4**)  Table S4. Regulatory Gene Clusters across Primary MoAs, Related to Figure 5
Genes (12): DUSP8, FGD6, FOXJ3, ISYNA1, KIF18B, LRFN3, MCM5, PPP2R2A, RPUSD2, SACS, TMEM140, TNFAIP6

Column: mmc5.xlsx-Gene_cluster-Unnamed_36
Caption: and three gene clusters harboring ubiquitously regulated genes among primary MoAs (Figure 5C and **Table S4**)  Table S4. Regulatory Gene Clusters across Primary MoAs, Related to Figure 5
Genes (12): EIF2B2, GABARAPL2, GAR1, ITGB7, KIF20A, MAT2A, MCRS1, RBM15, RWDD2B, SDAD1, TNFRSF9, TSC2

Column: mmc5.xlsx-Gene_cluster-Unnamed_37
Caption: and three gene clusters harboring ubiquitously regulated genes among primary MoAs (Figure 5C and **Table S4**)  Table S4. Regulatory Gene Clusters across Primary MoAs, Related to Figure 5
Genes (12): ELF1, GAL3ST4, GPSM2, KCNJ5, KIF20B, MAVS, MPDU1, RCHY1, SETD1B, SMARCAL1, TNIP1, WDR13

Column: mmc5.xlsx-Gene_cluster-Unnamed_38
Caption: and three gene clusters harboring ubiquitously regulated genes among primary MoAs (Figure 5C and **Table S4**)  Table S4. Regulatory Gene Clusters across Primary MoAs, Related to Figure 5
Genes (12): ERCC6, GCDH, HELZ, KCNMB2, LBR, MBTPS1, MRM1, REXO4, SF3B5, SNX17, TOMM34, ZNF33B

Column: mmc5.xlsx-Gene_cluster-Unnamed_39
Caption: and three gene clusters harboring ubiquitously regulated genes among primary MoAs (Figure 5C and **Table S4**)  Table S4. Regulatory Gene Clusters across Primary MoAs, Related to Figure 5
Genes (11): GNAI2, HNRNPA1, KDR, MCM10, MEN1, MRPL15, RNF4, SHOC2, SUOX, TOGARAM1, TRAF1

Column: mmc5.xlsx-Gene_cluster-Unnamed_40
Caption: and three gene clusters harboring ubiquitously regulated genes among primary MoAs (Figure 5C and **Table S4**)  Table S4. Regulatory Gene Clusters across Primary MoAs, Related to Figure 5
Genes (11): FBXO28, GNAZ, HNRNPDL, JCAD, MCMBP, METAP1, MRPS18B, RPL36AL, TBC1D13, THYN1, WTAP

Column: mmc5.xlsx-Gene_cluster-Unnamed_41
Caption: and three gene clusters harboring ubiquitously regulated genes among primary MoAs (Figure 5C and **Table S4**)  Table S4. Regulatory Gene Clusters across Primary MoAs, Related to Figure 5
Genes (9): FBXO38, GNG7, IST1, METTL9, MRPL12, MRPS35, SAP30, TLE3, TMEM121

Column: mmc5.xlsx-Gene_cluster-Unnamed_42
Caption: and three gene clusters harboring ubiquitously regulated genes among primary MoAs (Figure 5C and **Table S4**)  Table S4. Regulatory Gene Clusters across Primary MoAs, Related to Figure 5
Genes (9): FIP1L1, GOLGA7, JARID2, NBN, NCAPG, SDHAF1, SLC61A1, TRAF6, TRAPPC12

Column: mmc5.xlsx-Gene_cluster-Unnamed_43
Caption: and three gene clusters harboring ubiquitously regulated genes among primary MoAs (Figure 5C and **Table S4**)  Table S4. Regulatory Gene Clusters across Primary MoAs, Related to Figure 5
Genes (10): FNBP4, GPN3, KANSL2, MAPK8IP2, MGAT4B, NCAPH, NOP14, SEC24A, TRIAP1, TRMT1L

Column: mmc5.xlsx-Gene_cluster-Unnamed_44
Caption: and three gene clusters harboring ubiquitously regulated genes among primary MoAs (Figure 5C and **Table S4**)  Table S4. Regulatory Gene Clusters across Primary MoAs, Related to Figure 5
Genes (10): FNDC3B, HAGH, KDM3B, MED9, MPST, NSD1, PLK1, SHPK, TTC4, TTLL1

Column: mmc5.xlsx-Gene_cluster-Unnamed_45
Caption: and three gene clusters harboring ubiquitously regulated genes among primary MoAs (Figure 5C and **Table S4**)  Table S4. Regulatory Gene Clusters across Primary MoAs, Related to Figure 5
Genes (10): FNTA, HECTD3, KIF14, MTMR4, NIPAL3, NSMAF, POLA2, SMG8, UTP3, ZBTB14

Column: mmc5.xlsx-Gene_cluster-Unnamed_46
Caption: and three gene clusters harboring ubiquitously regulated genes among primary MoAs (Figure 5C and **Table S4**)  Table S4. Regulatory Gene Clusters across Primary MoAs, Related to Figure 5
Genes (10): FOSB, HPCAL4, KIF18A, NAGA, NUCB1, NUP54, POLR2D, TAF5, WDR6, ZNF32

Column: mmc5.xlsx-Gene_cluster-Unnamed_47
Caption: and three gene clusters harboring ubiquitously regulated genes among primary MoAs (Figure 5C and **Table S4**)  Table S4. Regulatory Gene Clusters across Primary MoAs, Related to Figure 5
Genes (9): GEM, ICAM5, KIF23, NAGPA, PARD6A, PATZ1, POP1, TBP, ZCCHC2

Column: mmc5.xlsx-Gene_cluster-Unnamed_48
Caption: and three gene clusters harboring ubiquitously regulated genes among primary MoAs (Figure 5C and **Table S4**)  Table S4. Regulatory Gene Clusters across Primary MoAs, Related to Figure 5
Genes (9): GPN2, IDI1, KIF2A, NDRG3, PCDH12, PFAS, PPRC1, TEFM, ZNF189

Column: mmc5.xlsx-Gene_cluster-Unnamed_49
Caption: and three gene clusters harboring ubiquitously regulated genes among primary MoAs (Figure 5C and **Table S4**)  Table S4. Regulatory Gene Clusters across Primary MoAs, Related to Figure 5
Genes (9): GSG1, IFI6, KIFC1, NTAN1, PHF2, PIDD1, RAE1, TIMM9, ZNF200

Column: mmc5.xlsx-Gene_cluster-Unnamed_50
Caption: and three gene clusters harboring ubiquitously regulated genes among primary MoAs (Figure 5C and **Table S4**)  Table S4. Regulatory Gene Clusters across Primary MoAs, Related to Figure 5
Genes (9): GTF2H1, IFT20, KIN, P4HB, PLVAP, PMF1, RBM14, TMEM11, ZNF324

Column: mmc5.xlsx-Gene_cluster-Unnamed_51
Caption: and three gene clusters harboring ubiquitously regulated genes among primary MoAs (Figure 5C and **Table S4**)  Table S4. Regulatory Gene Clusters across Primary MoAs, Related to Figure 5
Genes (9): H1-0, IZUMO4, LARP4B, NOAZFP, PCBD1, PRAMEF12, PTBP1, RMI1, TOB2

Column: mmc5.xlsx-Gene_cluster-Unnamed_52
Caption: and three gene clusters harboring ubiquitously regulated genes among primary MoAs (Figure 5C and **Table S4**)  Table S4. Regulatory Gene Clusters across Primary MoAs, Related to Figure 5
Genes (8): H2BC12L, KATNB1, LSM8, PDIA4, PUF60, SPC25, TRIM27, ZNF45

Column: mmc5.xlsx-Gene_cluster-Unnamed_53
Caption: and three gene clusters harboring ubiquitously regulated genes among primary MoAs (Figure 5C and **Table S4**)  Table S4. Regulatory Gene Clusters across Primary MoAs, Related to Figure 5
Genes (9): HCFC2, KCTD17, MBNL1, PDIA6, PTK2B, QTRT2, SPDL1, TRIM32, ZNF672

Column: mmc5.xlsx-Gene_cluster-Unnamed_54
Caption: and three gene clusters harboring ubiquitously regulated genes among primary MoAs (Figure 5C and **Table S4**)  Table S4. Regulatory Gene Clusters across Primary MoAs, Related to Figure 5
Genes (8): HINFP, KIF3C, PGAM1, RBM41, RCN1, SRSF3, TXLNA, ZNHIT2

Column: mmc5.xlsx-Gene_cluster-Unnamed_55
Caption: and three gene clusters harboring ubiquitously regulated genes among primary MoAs (Figure 5C and **Table S4**)  Table S4. Regulatory Gene Clusters across Primary MoAs, Related to Figure 5
Genes (8): H1-2, LCMT1, MDN1, PGK1, RBM8A, SARS2, SYNCRIP, UBOX5

Column: mmc5.xlsx-Gene_cluster-Unnamed_56
Caption: and three gene clusters harboring ubiquitously regulated genes among primary MoAs (Figure 5C and **Table S4**)  Table S4. Regulatory Gene Clusters across Primary MoAs, Related to Figure 5
Genes (8): H1-6, LGMN, MLH3, PGM1, RBX1, SCMH1, TACC3, WAPL

Column: mmc5.xlsx-Gene_cluster-Unnamed_57
Caption: and three gene clusters harboring ubiquitously regulated genes among primary MoAs (Figure 5C and **Table S4**)  Table S4. Regulatory Gene Clusters across Primary MoAs, Related to Figure 5
Genes (8): H2AC6, LIN37, MYC, PGRMC1, RIC3, SF3B3, TADA2A, WIPF2

Column: mmc5.xlsx-Gene_cluster-Unnamed_58
Caption: and three gene clusters harboring ubiquitously regulated genes among primary MoAs (Figure 5C and **Table S4**)  Table S4. Regulatory Gene Clusters across Primary MoAs, Related to Figure 5
Genes (8): H2AC17, LOC728392, NCAPG2, PIK3R2, SCNN1A, SNRPE, TDP1, YTHDF2

Column: mmc5.xlsx-Gene_cluster-Unnamed_59
Caption: and three gene clusters harboring ubiquitously regulated genes among primary MoAs (Figure 5C and **Table S4**)  Table S4. Regulatory Gene Clusters across Primary MoAs, Related to Figure 5
Genes (8): H2BC3, LPIN1, NCOA6, PPFIA3, SIGLEC9, SPAG7, TIPIN, ZBTB11

Column: mmc5.xlsx-Gene_cluster-Unnamed_60
Caption: and three gene clusters harboring ubiquitously regulated genes among primary MoAs (Figure 5C and **Table S4**)  Table S4. Regulatory Gene Clusters across Primary MoAs, Related to Figure 5
Genes (8): H2BC5, MAGEB2, NEMF, PPP2R5D, SLC11A1, STAG1, TPX2, ZBTB24

Column: mmc5.xlsx-Gene_cluster-Unnamed_61
Caption: and three gene clusters harboring ubiquitously regulated genes among primary MoAs (Figure 5C and **Table S4**)  Table S4. Regulatory Gene Clusters across Primary MoAs, Related to Figure 5
Genes (8): H2BC9, MAP4K2, NOC3L, PRMT2, SLC27A6, SUMO3, UMPS, ZNF146

Column: mmc5.xlsx-Gene_cluster-Unnamed_62
Caption: and three gene clusters harboring ubiquitously regulated genes among primary MoAs (Figure 5C and **Table S4**)  Table S4. Regulatory Gene Clusters across Primary MoAs, Related to Figure 5
Genes (8): H2BC17, MAPRE2, NRIP1, PTDSS1, STARD5, TAF6L, URB2, ZNF629

Column: mmc5.xlsx-Gene_cluster-Unnamed_63
Caption: and three gene clusters harboring ubiquitously regulated genes among primary MoAs (Figure 5C and **Table S4**)  Table S4. Regulatory Gene Clusters across Primary MoAs, Related to Figure 5
Genes (6): ELOB, H3C10, MARK4, NUP43, TIMELESS, ZC3H4

Column: mmc5.xlsx-Gene_cluster-Unnamed_64
Caption: and three gene clusters harboring ubiquitously regulated genes among primary MoAs (Figure 5C and **Table S4**)  Table S4. Regulatory Gene Clusters across Primary MoAs, Related to Figure 5
Genes (6): HSPBAP1, MAST3, ORC2, RAC3, TEK, TMPO

Column: mmc5.xlsx-Gene_cluster-Unnamed_65
Caption: and three gene clusters harboring ubiquitously regulated genes among primary MoAs (Figure 5C and **Table S4**)  Table S4. Regulatory Gene Clusters across Primary MoAs, Related to Figure 5
Genes (6): IFNB1, MGST3, PARPBP, RIPPLY3, TMEM259, TNIP3

Column: mmc5.xlsx-Gene_cluster-Unnamed_66
Caption: and three gene clusters harboring ubiquitously regulated genes among primary MoAs (Figure 5C and **Table S4**)  Table S4. Regulatory Gene Clusters across Primary MoAs, Related to Figure 5
Genes (6): ILKAP, MPC1, PDS5A, RITA1, TMEM35A, TP53

Column: mmc5.xlsx-Gene_cluster-Unnamed_67
Caption: and three gene clusters harboring ubiquitously regulated genes among primary MoAs (Figure 5C and **Table S4**)  Table S4. Regulatory Gene Clusters across Primary MoAs, Related to Figure 5
Genes (6): INTS12, MTMR14, PLAGL2, RPN1, TREM2, TSR1

Column: mmc5.xlsx-Gene_cluster-Unnamed_68
Caption: and three gene clusters harboring ubiquitously regulated genes among primary MoAs (Figure 5C and **Table S4**)  Table S4. Regulatory Gene Clusters across Primary MoAs, Related to Figure 5
Genes (6): INTS6, NDUFA2, POLR3F, RUSC1, TUBGCP3, ZNF154

Column: mmc5.xlsx-Gene_cluster-Unnamed_69
Caption: and three gene clusters harboring ubiquitously regulated genes among primary MoAs (Figure 5C and **Table S4**)  Table S4. Regulatory Gene Clusters across Primary MoAs, Related to Figure 5
Genes (5): INTS7, NECAP2, PRC1, SCAP, TYMS

Column: mmc5.xlsx-Gene_cluster-Unnamed_70
Caption: and three gene clusters harboring ubiquitously regulated genes among primary MoAs (Figure 5C and **Table S4**)  Table S4. Regulatory Gene Clusters across Primary MoAs, Related to Figure 5
Genes (5): IP6K2, NME7, PUM1, SCD, UBE3A

Column: mmc5.xlsx-Gene_cluster-Unnamed_71
Caption: and three gene clusters harboring ubiquitously regulated genes among primary MoAs (Figure 5C and **Table S4**)  Table S4. Regulatory Gene Clusters across Primary MoAs, Related to Figure 5
Genes (5): IRF1, NOSIP, PUM2, SEMA3F, UFC1

Column: mmc5.xlsx-Gene_cluster-Unnamed_72
Caption: and three gene clusters harboring ubiquitously regulated genes among primary MoAs (Figure 5C and **Table S4**)  Table S4. Regulatory Gene Clusters across Primary MoAs, Related to Figure 5
Genes (5): ITCH, NTRK1, RACGAP1, SLC1A5, VBP1

Column: mmc5.xlsx-Gene_cluster-Unnamed_73
Caption: and three gene clusters harboring ubiquitously regulated genes among primary MoAs (Figure 5C and **Table S4**)  Table S4. Regulatory Gene Clusters across Primary MoAs, Related to Figure 5
Genes (5): ITSN2, OCEL1, RAF1, SLC25A10, WARS2

Column: mmc5.xlsx-Gene_cluster-Unnamed_74
Caption: and three gene clusters harboring ubiquitously regulated genes among primary MoAs (Figure 5C and **Table S4**)  Table S4. Regulatory Gene Clusters across Primary MoAs, Related to Figure 5
Genes (5): JMJD1C, NSD2, ORMDL2, RBM28, SLC25A23

Column: mmc5.xlsx-Gene_cluster-Unnamed_75
Caption: and three gene clusters harboring ubiquitously regulated genes among primary MoAs (Figure 5C and **Table S4**)  Table S4. Regulatory Gene Clusters across Primary MoAs, Related to Figure 5
Genes (5): JUND, OSTM1, RBM7, SLC25A5, ZMYND11

Column: mmc5.xlsx-Gene_cluster-Unnamed_76
Caption: and three gene clusters harboring ubiquitously regulated genes among primary MoAs (Figure 5C and **Table S4**)  Table S4. Regulatory Gene Clusters across Primary MoAs, Related to Figure 5
Genes (5): KAT5, PAIP2B, RCOR1, SLC25A6, ZNF202

Column: mmc5.xlsx-Gene_cluster-Unnamed_77
Caption: and three gene clusters harboring ubiquitously regulated genes among primary MoAs (Figure 5C and **Table S4**)  Table S4. Regulatory Gene Clusters across Primary MoAs, Related to Figure 5
Genes (5): KDM3A, PBXIP1, RPRD2, SLC33A1, ZWINT

Column: mmc9.xlsx-BLCA-Gene_symbol
Caption: Bonferroni-corrected p < 0.05, |log2(fold change)| > 1, and log2(count per million) > 3) (**Table S8**)  Table S8. Differentially Expressed Genes across Eight TCGA Cancer Types, Related to Figure 7
Genes (1303): A2M, ABCA12, ABCA4, ABCA6, ABCB9, ABCC4, ABHD3, ABI3BP, ABL1, ABLIM1, ACACB, ACAP1, ACAT1, ACKR1, ACLY, ACTA2, ACTC1, ACTG2, ACTL6A, ACTN1, ACVR2B, ACVRL1, ACYP1, ADAM10, ADAM12, ADAM17, ADAM8, ADAMTS1, ADAMTS7, ADAMTS9, ADARB1, ADCY9, ADGRA2, ADGRE2, ADH1B, AGMAT, AGRN, AIM2, AKAP12, AKR1B1, AKT3, ALB, ALDH1B1, ALDH1L1, ALDH2, ALPK3, AMACR, AMIGO2, ANGPTL2, ANK2, ANO1, ANXA1, ANXA3, ANXA6, AOC3, AP1S2, APBA2, APBB1, APOA2, APOBEC3B, APOC1, APOD, APOLD1, AQP1, AQP3, AR, AREG, ARG2, ARHGAP10, ARHGAP11A, ARHGAP24, ARHGAP6, ARHGEF15, ARHGEF17, ARHGEF26, ARHGEF9, ARID3A, ARID5A, ARID5B, ARMCX1, ASB1, ASF1B, ASPM, ATAD2, ATAD5, ATF3, ATP11A, ATP1A2, ATP2B4, ATP2C2, ATP8B2, AURKA, AURKB, AVPI1, B4GALT3, BAG2, BAG3, BAIAP2L2, BCAT1, BCL2, BCL2L2, BDKRB2, BID, BIN1, BIRC5, BLM, BMAL2, BMERB1, BMP8B, BNC2, BOP1, BORA, BPGM, BRCA1, BRCA2, BRIP1, BTG2, BUB1, BUB1B, C14orf132, C1R, C1orf21, C3, C7, CA2, CACNA1C, CACNA1H, CACNB3, CACNG4, CALCOCO1, CALD1, CAMK1, CAP2, CARD9, CASP2, CASQ2, CAV1, CAVIN1, CAVIN2, CAVIN3, CBS, CBX2, CBX7, CBX8, CCDC69, CCDC85B, CCL18, CCL19, CCL2, CCL20, CCL21, CCN1, CCN2, CCN4, CCN5, CCNA2, CCNB1, CCNB2, CCND2, CCNE1, CCNE2, CCNF, CCT5, CD200, CD22, CD24, CD248, CD34, CD48, CD52, CD55, CD6, CD69, CD79A, CD79B, CD81, CDC20, CDC25A, CDC25B, CDC42BPA, CDC42EP2, CDC42EP3, CDC45, CDC6, CDC7, CDCA3, CDCA4, CDCA8, CDCP1, CDH3, CDK1, CDK2, CDK5R1, CDKN1A, CDKN2A, CDKN3, CDT1, CEBPA, CEBPD, CELF2, CELSR3, CENPE, CENPF, CENPM, CENPO, CEP152, CEP55, CEP85, CERS4, CFD, CFH, CGREF1, CHAF1A, CHAF1B, CHEK1, CHI3L1, CHML, CHRDL1, CHRNB1, CILP, CKAP2, CKB, CKS1B, CKS2, CLCN2, CLDN3, CLDN5, CLEC7A, CLIC4, CLIP3, CLIP4, CLSPN, CLSTN3, CLU, CNN1, CNTN1, CNTNAP1, COL10A1, COL11A1, COL14A1, COL17A1, COL4A6, COL5A2, COL5A3, COL6A2, COL7A1, COLEC12, COMP, COPZ2, COX7A1, COXFA4L2, CPA3, CPQ, CREB3L1, CREM, CRISPLD2, CRTAC1, CRTAP, CRY2, CRYAB, CSGALNACT1, CSPG4, CSRP1, CST1, CSTA, CTIF, CTSC, CTSE, CTSF, CUTC, CX3CL1, CXCL10, CXCL11, CXCL12, CXCL13, CXCL2, CXCL5, CXCL9, CXCR4, CYB561, CYBRD1, CYP1A1, CYP1B1, CYP26B1, CYP27A1, DAAM2, DAPK1, DARS2, DBF4, DBF4B, DBNDD1, DCHS1, DCLRE1B, DCN, DDIT4, DDX11, DDX60, DENND2A, DEPDC1, DES, DGLUCY, DHCR24, DHCR7, DHRS9, DHTKD1, DIAPH3, DIP2C, DIPK2B, DIXDC1, DKK1, DLC1, DLGAP5, DLX5, DMD, DMPK, DNA2, DNAJB4, DNAJB5, DNMT1, DNMT3B, DONSON, DPP3, DPP4, DPT, DPYSL2, DPYSL3, DSCC1, DSG2, DSN1, DSTN, DTL, DTNA, DUSP1, DUSP2, DUSP3, DUSP4, DUSP5, DYNC1I1, DYSF, E2F1, E2F2, E2F3, E2F8, ECE2, ECM1, ECT2, EDNRA, EDNRB, EEF1A2, EFEMP1, EFEMP2, EFNA1, EFNA3, EFNA4, EGFL7, EGFR, EGR1, EGR2, EGR3, EIF2AK2, EIF4EBP1, ELN, EMCN, EMILIN1, EML1, EMP1, EMP3, ENPP1, ENPP2, ENTPD1, EPB41L4B, EPCAM, EPHA2, EPHA3, EPHA4, EPHB2, EPHX2, ERBB2, ERO1A, ERVMER34-1, ESM1, ETS2, ETV4, ETV7, EXO1, EZH2, F13A1, FA2H, FABP3, FABP4, FADS2, FAM107A, FAM234B, FANCA, FANCG, FANCI, FAP, FAR2, FASN, FASTKD3, FAT2, FBLN1, FBLN2, FBLN5, FBN1, FBN2, FBP1, FBXL6, FBXL7, FBXO31, FBXO41, FBXO5, FCGRT, FCHO1, FCMR, FEN1, FERMT1, FERMT2, FGF7, FGFR1, FGL2, FHL1, FHL3, FILIP1L, FIRRM, FKBP5, FLNA, FLNC, FLVCR2, FNBP1, FNDC3B, FOLR2, FOS, FOSB, FOSL1, FOXF1, FOXM1, FOXN3, FPR3, FRAS1, FRY, FSCN1, FXYD6, FYCO1, FYN, FZD10, FZD2, FZD5, FZD7, GABARAPL1, GADD45A, GADD45B, GALNT1, GALNT14, GALNT3, GALNT6, GAMT, GAS6, GAS7, GATA6, GCLM, GCNT1, GDPD3, GEM, GGH, GINS1, GINS2, GINS4, GJA4, GLDC, GMFG, GNG11, GNG4, GNLY, GOLGA8A, GOLM1, GPR183, GPRASP1, GRB10, GRB7, GREM1, GRHL2, GRIN2D, GRK5, GSN, GTF2IRD2B, GTSE1, GULP1, GYPC, H1-2, H2AC25, H2AC6, H2AX, H2BC12, H2BC21, H2BC5, HABP4, HACD2, HBB, HBEGF, HDAC4, HDAC5, HELLS, HEPH, HES2, HEY1, HIC1, HIC2, HILPDA, HJURP, HMGA2, HMGB3, HMMR, HOOK1, HOXB6, HS3ST1, HSD17B1, HSPA2, HSPB6, HSPB7, HSPB8, HSPG2, ID2, ID4, IDO1, IER2, IER3, IFFO1, IFI27, IFI44, IFI44L, IFI6, IFIH1, IFIT1, IFIT2, IFIT3, IGF1, IGF2, IGF2BP2, IGF2BP3, IGFBP2, IGFBP3, IGFBP5, IGFBP6, IL11RA, IL16, IL1RAP, IL1RN, IL33, IL6, IL6R, IL6ST, ILK, IMPA2, INA, INCENP, INHBA, INHBB, INKA2, INPP4B, INPP5A, IRF5, ISG15, ITGA1, ITGA2, ITGA3, ITGA5, ITGA7, ITGB6, ITIH5, ITM2A, ITPK1, ITPKB, ITPKC, ITPR1, ITPR3, JAM3, JCAD, JCHAIN, JPH2, JPT1, JUN, JUNB, JUND, KANK1, KANK2, KCNE4, KCNG1, KCNH2, KCNJ8, KCNMA1, KCNMB1, KCTD12, KDELR3, KDM6B, KHDC4, KIAA0513, KIF11, KIF14, KIF15, KIF18A, KIF18B, KIF1A, KIF20A, KIF20B, KIF22, KIF23, KIF26B, KIF2C, KIF3C, KIF4A, KIFC1, KLF2, KLF4, KLF6, KLF9, KLHL5, KLK11, KNL1, KNTC1, KPNA2, KRT13, KRT14, KRT18, KRT6B, KRT7, KRT81, KYNU, LACTB2, LAMA1, LAMA2, LAMA3, LAMA4, LAMB2, LAMC2, LAMC3, LARGE1, LDB2, LDLR, LEPR, LHFPL6, LIF, LIFR, LIG1, LIMS2, LIPG, LMCD1, LMNA, LMNB1, LMNB2, LMO3, LMOD1, LOXL2, LPAR1, LPAR3, LPCAT1, LPP, LRP4, LRP8, LRRC15, LRRC32, LSP1, LTB, LTBP3, LTBP4, LY6E, LYVE1, MAB21L4, MAD2L1, MAFF, MAL, MALL, MAOB, MAP1A, MAP1B, MAP3K20, MAP3K8, MAPK8IP2, MAPRE2, MARCKSL1, MARCO, MAT2A, MCAM, MCM10, MCM2, MCM4, MCM6, MDFI, MDK, MEF2C, MEF2D, MEIS1, MEIS2, MELK, MELTF, MEN1, MEST, MET, MFAP2, MFAP4, MFAP5, MGLL, MGP, MICAL1, MICB, MID2, MIS18A, MIS18BP1, MITF, MKI67, MLLT11, MLXIP, MME, MMP1, MMP11, MMP13, MMP14, MMP7, MMP9, MOAP1, MOCOS, MPDZ, MPHOSPH9, MRAS, MSH2, MSLN, MSR1, MSRB2, MT1F, MTARC2, MTMR4, MTSS1, MUC1, MX1, MXRA7, MYB, MYBL2, MYC, MYH11, MYH7B, MYL6, MYL9, MYLK, MYO10, MYO19, MYO1B, NAA40, NACC2, NBEA, NCALD, NCAM1, NCAPD2, NCAPD3, NCAPG, NCAPG2, NCAPH, NCKAP1L, NCS1, NDC80, NDN, NEB, NEFL, NEK2, NES, NETO2, NFASC, NFATC1, NFATC4, NFE2L3, NFIB, NFIC, NFIL3, NFIX, NGFR, NIBAN1, NLRP2, NMB, NME1, NME4, NNMT, NPDC1, NPR1, NPR2, NR2F1, NR4A1, NR4A2, NR4A3, NRCAM, NRP2, NSD2, NT5DC3, NTN1, NTS, NUAK1, NUP107, NUP155, NUP210, NUPR1, NUSAP1, NXPH4, NXT2, OAS2, OAS3, ODC1, OGN, OLFM4, OLFML2B, OLFML3, OLR1, ONECUT2, ORC1, ORC6, OSBPL10, OVOL1, P2RX1, P2RY6, P3H4, PACC1, PADI2, PAFAH1B3, PALB2, PALLD, PALM, PAMR1, PAN2, PAQR4, PAQR5, PARM1, PARP12, PARVA, PBK, PBX1, PBXIP1, PCDH7, PCLAF, PCNA, PCOLCE2, PCP4, PCSK6, PCSK7, PDE2A, PDE4B, PDE4D, PDE5A, PDE7B, PDGFD, PDGFRA, PDIA4, PDK4, PDLIM2, PDLIM3, PDLIM4, PDLIM7, PDXK, PDZK1IP1, PDZRN3, PECAM1, PELI2, PER1, PER2, PER3, PEX14, PFKFB4, PGF, PGGHG, PGM5, PHF1, PHLDA1, PHLDA2, PIM1, PIMREG, PIP5K1C, PITX1, PJA2, PKIG, PKMYT1, PKP2, PLA2G2A, PLA2G7, PLAU, PLCB4, PLEK2, PLEKHO1, PLEKHO2, PLK1, PLK3, PLK4, PLN, PLPP3, PLSCR4, PLXNA1, PLXNA3, PMEPA1, PMP22, PNMA1, PNMT, PNRC1, PODNL1, PODXL2, POLD1, POLE2, POLQ, POLR1G, POPDC2, POSTN, POU2AF1, POU2F2, PPAT, PPL, PPP1R12A, PPP1R12B, PPP1R14B, PPP1R15A, PPP1R16B, PPP3CB, PRC1, PRDM1, PRELP, PRIM1, PRKAG2, PRKAR2B, PRKCB, PRKD1, PRR11, PRR15L, PRSS1, PRSS12, PRSS16, PRSS23, PRSS8, PRUNE2, PSAT1, PSD, PSPH, PSRC1, PTCH1, PTGDS, PTGER4, PTGIS, PTGS1, PTGS2, PTHLH, PTPRCAP, PTTG1, PTX3, PUS7, PYCR1, PYGB, RAB11FIP4, RAB23, RAB3IL1, RAC3, RACGAP1, RAD51, RAD51AP1, RAD54B, RAD54L, RADX, RAI2, RALGDS, RAMP1, RAMP2, RAMP3, RAP1A, RARRES1, RARRES2, RASL11B, RASL12, RBL1, RBM38, RBMS3, RBPMS, RCAN1, RCAN2, RCC1, RECQL4, RFC3, RFC4, RFC5, RFWD3, RFX2, RGS1, RGS2, RGS5, RHBDF2, RHCG, RHOB, RMI1, RNASE1, RNASE4, RNASEH2A, RND3, RNF122, RNF128, ROR2, RPL9, RPS6KA2, RRAD, RRAS, RRM2, RSAD2, RTL10, RUNX2, RUSC2, S100A8, S1PR1, SAC3D1, SAMD4A, SCD, SCNN1G, SDC2, SDC3, SEC14L2, SELE, SELENBP1, SELENOW, SELL, SEMA3A, SEMA3B, SEMA3G, SEMA4F, SEMA4G, SEMA6B, SERINC2, SERPINA1, SERPINF1, SETBP1, SFRP1, SGCB, SGCD, SGCE, SGK1, SGK2, SGPL1, SH3BGRL, SH3TC2, SHC2, SHCBP1, SHMT2, SHTN1, SIM2, SIX1, SKA1, SKP2, SLAMF8, SLC12A8, SLC14A1, SLC15A1, SLC16A3, SLC17A9, SLC19A1, SLC1A3, SLC22A17, SLC24A3, SLC25A15, SLC25A23, SLC25A4, SLC26A6, SLC28A3, SLC29A2, SLC2A3, SLC2A6, SLC2A8, SLC31A2, SLC34A2, SLC35A2, SLC35E3, SLC35F2, SLC37A4, SLC38A1, SLC38A4, SLC38A7, SLC39A4, SLC43A1, SLC50A1, SLC5A3, SLC5A6, SLC68A1, SLC6A6, SLC6A8, SLC8A1, SLIT3, SMAD7, SMAD9, SMARCD3, SMC2, SMC4, SMC6, SMPDL3B, SMTN, SMYD2, SNED1, SNTA1, SNX10, SOCS2, SOCS3, SOD3, SORBS1, SORBS2, SOWAHC, SOX4, SOX9, SPAG4, SPAG5, SPARCL1, SPC25, SPEG, SPHK1, SPINK5, SPINT1, SPON1, SPP1, SPRY1, SPTBN5, SQLE, SRD5A1, SREBF1, SRF, SRPX, SSBP2, SSPN, STARD13, STAT1, STC1, STEAP3, STIL, STMN1, STON1, STRA6, STX2, SULF1, SULT2B1, SVEP1, SVIL, SYNE1, SYNM, SYNPO, SYT11, SYT12, TACC1, TACC2, TACC3, TAGLN, TANC2, TAP1, TAP2, TARBP1, TBL1X, TBX1, TCEAL1, TCEAL4, TCF21, TCIM, TCN1, TDRKH, TEAD1, TEAD4, TEDC2, TEF, TENT5A, TENT5C, TESC, TET3, TF, TFAP2A, TFAP4, TFDP1, TFEB, TFRC, TG, TGFB1I1, TGFB3, TGFBI, TGFBR2, TGFBR3, TGM1, THBS1, THRA, THSD4, TIMELESS, TIMP2, TINAGL1, TIPARP, TK1, TLE2, TLE6, TLN1, TLR2, TMC5, TMC6, TMEM132A, TMEM45A, TMEM8B, TMEM97, TMPO, TMPRSS3, TNFAIP2, TNFAIP3, TNFRSF11B, TNFRSF25, TNNT1, TNS1, TNS2, TNXB, TOM1L1, TONSL, TOP2A, TOP6BL, TOPBP1, TP63, TP73, TPD52L1, TPM1, TPM2, TPPP, TPPP3, TPSAB1, TPSB2, TPX2, TRAIP, TREM1, TREM2, TRIB1, TRIB3, TRIM17, TRIM24, TRIP13, TROAP, TRPM2, TRPS1, TRPV6, TSC22D1, TSC22D3, TSHZ2, TSPAN2, TSPAN4, TSPAN7, TSPYL2, TTF2, TTK, TTR, TUBA1A, TUBB2B, TUBB3, TUBB6, TYMP, TYMS, UBE2C, UBE2S, USP12, USP18, VAMP2, VAV2, VAV3, VCAN, VCL, VGLL1, VGLL3, VIM, VLDLR, VSTM4, VWF, WARS1, WDHD1, WDR4, WDR62, WDR76, WEE1, WFDC1, WFDC2, WFS1, WLS, WNT2, WWTR1, XAF1, XDH, XPOT, XRCC3, YEATS2, YEATS4, ZCCHC24, ZEB2, ZFHX4, ZFP36, ZHX3, ZNF107, ZNF117, ZNF253, ZNF254, ZNF281, ZNF43, ZNF432, ZNF468, ZNF675, ZNF682, ZNF701, ZNF91, ZNF93, ZSCAN16, ZSCAN18, ZWILCH, ZWINT, ZYX
